Paper: PMC8796578
Gene lists read by software from the paper's tables and supplementary files (Rummagene). Names were converted to human gene symbols, whatever the organism studied; row order is not kept.

Column: 12884_2022_4399_MOESM2_ESM.xlsx-Sheet1-ID
Caption: placental tissues from pregnancy with placental insufficiency IUGR compared with non-IUGR tissues (Supplementary Table **2**)  Additional file 2
Genes (926): AASDHPPT, ABCD1, ABCD3, ACKR2, ACTA2, ACTB, ACTG2, ACTR3C, ADAM12, ADAM19, ADAMTS1, ADAMTS15, ADAMTS2, ADAMTS5, ADAMTS8, ADAMTS9, ADCY3, ADGRD1, ADGRL2, ADGRL4, ADRA2A, ADRB1, ADRB3, AFAP1, AFF2, AGL, AGMAT, AGTR1, AIF1, AIF1L, ALDH3B2, ALOX5AP, ALPG, ALPI, ALPK3, ALPP, ANGPTL1, ANGPTL2, ANKH, ANKRD24, ANKRD33, ANKRD9, ANO1, ANPEP, ANTXR2, ANXA3, ANXA4, AOC1, AOC3, AP1S2, APCDD1, APLN, APOD, APOLD1, AQP1, ARHGAP29, ARHGAP45, ARHGEF16, ARHGEF35, ARHGEF37, ARHGEF5, ARHGEF6, ARL15, ARMH4, ARMS2, ASAP3, ASCL2, ATAD3C, ATP11A, ATP2B1, ATP6V1B1, AXL, B3GLCT, B3GNT2, B3GNT3, B3GNT7, BAD, BAG2, BBS10, BCAR3, BCL6, BEX4, BHLHE40, BHLHE41, BICRA, BLOC1S4, BMP1, BMP2, BMP4, BMP5, BMP6, BTNL9, C17orf58, C1QTNF6, C1orf115, C2CD3, C2orf72, C3AR1, C7, C8orf58, C9orf72, CA8, CADM3, CALD1, CALHM5, CALM2, CAMSAP3, CARMIL1, CAV1, CBLB, CBR1, CCDC152, CCDC3, CCDC68, CCL5, CCN1, CCN2, CCND2, CCNG1, CCSAP, CD163, CD180, CD248, CD28, CD300LG, CD302, CD320, CD36, CD63, CD74, CD99L2, CDA, CDC42BPA, CDC42BPG, CDC42EP2, CDH11, CDK2AP2, CDK6, CDKN1A, CEACAM8, CEBPB, CEMIP, CENPO, CERCAM, CERS6, CFAP263, CFB, CFL2, CGA, CGB1, CGB2, CGB5, CGB7, CGB8, CHD3, CHML, CHPF, CILP, CLDN19, CLDN4, CLDN5, CLDN9, CLEC3B, CLIC3, CLMB, CLMP, CLTB, CMKLR1, CMTM4, CMYA5, CNKSR1, CNOT12, CNRIP1, COL17A1, COL21A1, COL27A1, COL28A1, COL5A2, COL5A3, COL6A3, CORO2A, CORO6, COTL1, COXFA4L3, CPS1, CPXM1, CPXM2, CR1, CRABP2, CREB3L1, CRH, CRIP1, CRIP2, CRISPLD2, CROT, CSF2RB, CST6, CTNNAL1, CTSC, CXCL1, CXCL10, CXCL9, CXXC1, CYB561, CYBB, CYBRD1, CYP11A1, CYP8B1, CYTL1, DAAM2, DAB2IP, DAPK1, DAPP1, DDR1, DDR2, DEFA1, DEFA1B, DEFA3, DERL3, DES, DGKZ, DIO3, DKK1, DLX5, DNAJB2, DNAJB4, DPY19L1, DPYSL2, DPYSL3, DUSP1, DVL1, EBI3, EDEM2, EFHD1, EFHD2, EFNB1, EFS, EGFL6, EGFLAM, EIF3E, ELOVL2, EMB, EMP1, ENG, ENPP1, ENPP4, EPHA3, EPS8, EPS8L1, EPS8L2, ERRFI1, ERVH48-1, EXOC6, EXPH5, EXTL2, EZHIP, EZR, F13A1, F3, FABP4, FAM107A, FAM107B, FAM120AOS, FAM167A, FAM20A, FAM43A, FARSB, FAT2, FBLN5, FBLN7, FBRS, FBXL7, FCER1G, FERMT1, FGF10, FGF7, FGL2, FHIP2B, FILIP1L, FKBP2, FKBP5, FKBP8, FLNB, FLT1, FLT4, FMNL1, FN1, FOLR2, FOS, FOSB, FOXF2, FPR1, FPR3, FRMD3, FSTL3, FXYD3, FZD10, FZD4, GAA, GADD45G, GALNT11, GALNT15, GALNT2, GAP43, GAS1, GASK1A, GASK1B, GATA2, GATA3, GATA6, GATM, GBA1, GBP2, GBP3, GCNT4, GCSH, GDF15, GFOD2, GGCT, GGT5, GGTA1, GIMAP8, GJA1, GJC1, GLIS2, GLRX, GNG11, GPIHBP1, GPR157, GPR183, GPR34, GPR78, GPRC5A, GPT2, GREM2, GRHL1, GRN, GSE1, GSPT2, GSR, GSTA3, GSTA4, GSTM3, GUCA2A, GUCY1B1, H1-2, H4C8, HACL2, HAND2, HBE1, HBEGF, HCAR2, HCAR3, HCST, HDAC5, HECW2, HES1, HES2, HEXB, HEYL, HHLA1, HIF3A, HIGD1B, HILPDA, HK2, HLA-DPA1, HLA-DRA, HLA-DRB1, HLA-DRB3, HLA-DRB4, HLA-DRB5, HLA-G, HLF, HMGB3, HMOX1, HOOK2, HOXA11, HPCAL1, HPGD, HPGDS, HS6ST2, HSD11B1, HSD17B2, HSPA1A, HSPA1B, HSPA6, HSPB1, HSPG2, HSPH1, HTR1B, HTRA1, HTRA4, HUNK, ID4, IDH1, IDO1, IER5, IER5L, IFI16, IFI30, IFIT2, IGDCC4, IGF1, IGF2BP1, IGSF3, IL1RAP, IL27RA, IL2RB, IL33, IL33R, IL6ST, ILDR2, INAFM2, INHA, INHBA, INKA2, INMT, INSIG1, IRAK3, IRF2BPL, ISG15, ITGA1, ITGA5, ITGA9, ITGB3, ITGB8, ITIH1, ITPR3, ITPRID2, JAG1, JAK2, JUNB, JUND, JUP, KAZN, KCNA7, KCNJ5, KCNJ8, KCNMB4, KCTD12, KIF2A, KIFC2, KL, KLF4, KLF9, KLHL15, KMT2C, KPNA3, KRT19, KRT6B, KRT7, KRT81, KRT86, KRTAP26-1, KYNU, L1TD1, LAD1, LAMA2, LAMA3, LAMB1, LAMC1, LANCL1, LARGE2, LASP1, LBR, LDHB, LDLRAD2, LEP, LGI2, LGR5, LHB, LIMCH1, LIMK1, LIMS3, LIX1L, LMOD1, LMTK3, LONRF2, LPAR1, LPAR6, LPCAT1, LPL, LRATD1, LRCH2, LRRC1, LRRC40, LTBP1, LTBP3, LUM, LURAP1L, LVRN, LY6G6C, LYN, LYPD3, LYPD6, LYVE1, LYZ, LZTS1, LZTS3, MAF, MAFF, MAFK, MAMDC4, MAN1A1, MAN1C1, MAP1B, MAP1LC3C, MAP3K9, MAP7D2, MAPK13, MAPK4, MAST4, MATN2, MBD6, MC1R, MCM6, MCTP2, MED13L, MEOX2, METRNL, MEX3D, MFAP5, MFGE8, MFSD2A, MGAT1, MGAT3, MICAL3, MIDN, MIF, MLLT1, MMP11, MMP12, MMP9, MNDA, MNMIP1, MOCS1, MORN3, MPEG1, MRC1, MS4A4A, MSMO1, MSRB3, MSX1, MT-ATP8, MT-CO3, MT-ND4L, MTARC1, MTMR4, MTSS2, MTX1, MUC1, MUC15, MUC20, MYC, MYCN, MYCT1, MYL9, MYO7B, N4BP3, NAA11, NAB2, NAIP, NAP1L1, NAPRT, NCCRP1, NCKAP1L, NDNF, NDRG1, NECTIN1, NECTIN4, NES, NEURL1, NFATC2, NFE2L3, NGFR, NIBAN2, NID1, NLRP2, NMUR1, NNMT, NOG, NOTUM, NPL, NR2F1, NR3C1, NREP, NRP2, NUDCD1, ODAPH, OLAH, OLFML2B, OLFML3, OLR1, OR51E1, OSMR, P2RY1, P2RY14, P2RY2, P3H2, PABPC4L, PACSIN3, PAGE4, PAK1IP1, PALLD, PALM3, PAM, PAPPA, PAPPA2, PAPSS2, PAQR7, PAQR8, PARM1, PCDH10, PCDH17, PCDH18, PCGF5, PCOLCE, PCSK5, PDE3A, PDGFRA, PDGFRL, PDLIM1, PDLIM2, PDLIM4, PDPN, PGAP3, PGD, PGF, PHLDA3, PHLDB2, PIGF, PIK3AP1, PIK3R2, PIM3, PINK1, PKP2, PKP3, PLA2G2A, PLA2G4A, PLA2G5, PLAAT3, PLAT, PLCL2, PLEC, PLEK, PLEKHA6, PLEKHF1, PLEKHG6, PLIN2, PLK3, PLS3, PLTP, PLXNA4, PMP22, PNMA1, PNP, PNPLA2, PODN, POLR1F, PON2, POR, POTEE, POTEJ, PPBP, PPL, PPM1L, PPME1, PPP1R12B, PPP1R12C, PPP1R13L, PPP1R14B, PPP1R15A, PPP1R16B, PRDM6, PREX2, PRG2, PRKAR2B, PROCR, PROK1, PROS1, PSG11, PSG4, PSG6, PSG9, PTGFRN, PTPRCAP, PTPRF, PTX3, PVR, PWWP2B, PWWP3B, QSOX1, RAB11FIP5, RAB23, RAB25, RAB32, RAB38, RAB6B, RAP2A, RAPGEF5, RASGRF2, RASL10B, RASL12, RASSF7, RB1, RBBP8NL, RBPJ, RCBTB2, RDH13, RECQL5, REEP4, RESF1, RFK, RFLNB, RGL2, RGS2, RHOD, RHOQ, RNASE6, RNF128, RNF152, RNF223, RRAD, RSPO3, RTL5, S100A6, S100A8, SAMD5, SASH1, SBSPON, SCARB1, SCN7A, SCNN1B, SCX, SDC2, SDC3, SDC4, SDF2L1, SDF4, SEL1L3, SELENOP, SEMA3B, SEMA4C, SEMA6D, SEPTIN3, SERPINE1, SERPINE2, SESN1, SFRP1, SFXN3, SGCB, SH2B3, SH2D5, SH3BGRL, SH3BGRL2, SH3BP2, SH3BP5, SH3PXD2A, SIGLEC1, SIGLEC6, SKP2, SLC16A10, SLC16A12, SLC16A2, SLC16A3, SLC19A3, SLC1A4, SLC22A3, SLC24A3, SLC26A2, SLC27A2, SLC2A11, SLC2A12, SLC30A2, SLC35D1, SLC35F2, SLC40A1, SLC4A1, SLC6A2, SLC6A8, SLC7A1, SLC7A2, SLC7A5, SLC7A8, SLC9A9, SLCO2A1, SLCO4A1, SLIT2, SMARCAD1, SMIM5, SNAI1, SNAI2, SNRPE, SNTA1, SNX18, SOWAHC, SOWAHD, SPARCL1, SPATC1L, SPDYE3, SPDYE8, SPDYE9, SPESP1, SPON1, SPP1, SPRED1, SPRY1, SPTLC3, SQSTM1, SREBF1, SRPX, SRSF5, SSR4, ST3GAL1, STAT1, STAT5A, STEAP3, STEAP4, STK17B, STRA6, STRIP2, STX11, SULT2B1, SYDE1, SYNM, SYNPO, SYNPO2, SYT12, SYTL5, TAC3, TAGLN, TAP1, TAP2, TBC1D3, TBC1D3C, TBC1D3F, TBC1D3G, TBC1D3H, TBX5, TCAF1, TCHH, TCIM, TECR, TEKTIP1, TENT5B, TET3, TFAP2A, TFPI, TFPI2, TGFB1, TGFB2, TGFB3, TGFBR2, THBS1, THOP1, THSD7A, THY1, TIMP3, TIMP4, TINCR, TIPE1, TIPE2, TJP2, TLR4, TLR7, TM4SF1, TMEM132A, TMEM150C, TMEM184A, TMEM37, TMEM60, TMT1A, TMT1B, TMTC3, TMUB1, TNFAIP2, TNFRSF12A, TNNT3, TNS4, TOX, TP53INP2, TPBG, TPPP, TPPP3, TREM1, TREML2, TRIM58, TRIP10, TRPC6, TSC22D3, TSKS, TSPAN6, TUSC1, TYMP, UACA, UCK2, UNC13D, UST, UVSSA, VANGL2, VCL, VGLL3, VNN1, VSIG2, VSIG4, VSTM5, VTN, VWA1, VWCE, WDR75, WFS1, WLS, WNT2, WNT5A, XPNPEP2, YJU2, ZBTB7B, ZC3H12A, ZEB2, ZNF443, ZNF528, ZNF703, ZNF773, ZNF777, ZSWIM4, ZSWIM6

Column: 12884_2022_4399_MOESM3_ESM.xlsx-Sheet1-Gene_symbol
Caption: hub nodes. We used cytoHubba and identified 76 genes as hub nodes with degrees ≥**3**  Additional file 3
Genes (76): ACTA2, ACTB, ADCY3, AGTR1, BMP2, BMP4, C3AR1, CAV1, CCL5, CCN1, CCN2, CD163, CD28, CDKN1A, CEBPB, COL5A2, CXCL1, CXCL10, CXCL9, CYBB, DKK1, ENG, FCER1G, FGF7, FLT1, FN1, FOS, FPR1, GATA3, GJA1, GNG11, HMOX1, HSPG2, IGF1, ITGA1, ITGA5, ITGB3, JAG1, JAK2, KLF4, LAMB1, LAMC1, LEP, LPAR1, LUM, LYN, MMP9, MUC1, MYC, NES, PIK3R2, PLEK, PNPLA2, PPBP, QSOX1, SDC2, SDC4, SERPINE1, SNAI1, SNAI2, SPP1, STAT1, STAT5A, TGFB1, TGFB2, TGFB3, TGFBR2, THBS1, THY1, TIMP2, TLR4, TLR7, VCL, VTN, WNT2, WNT5A
